Gene lists read by software from the paper's tables and supplementary files (Rummagene). Names were converted to human gene symbols, whatever the organism studied; row order is not kept.

Genes (25): ADAM17 AXL BIRC2 BIRC3 BRAF BRD4 CDC37 FADD FAS FASLG ITPK1 MLKL PARP1 PELI1 PGAM5 RIPK1 RIPK3 SP1 TICAM1 TLR3 TNF TNFAIP3 TNFRSF1A UHRF1 ZBP1
Column: Table2.XLSX-Sheet1-Necroptosis; Table1.XLSX-Sheet1-Necroptosis
Caption: Click here for additional data file

Paper: PMC8940523
